Paper: PMC8931372
Source: Rummagene, which extracts columns of genes from supplementary tables. Genes are given as human symbols even where the study used another organism, and not in the table's order.

Column: pnas.2117013119.sd01.xlsx-1p5_fold_enrichment-gene_name
Genes (314): ACADVL, PRKDC, PRDX1, BLVRB, DNAJA2, PFKM, MRPS7, CAND1, ACOT7, RPS12, HDDC3, PMVK, PSMD3, IDH2, MMUT, DNAJA1, ME2, CLPB, GPD1L, PSMC3IP, RPL38, APRT, CHST3, RCN2, MYL6, HSDL2, NME1, RPS4X, SMAD5, PPCS, PCBP1, COXFA4, TATDN2, IMMT, IQGAP2, DNA2, PCMT1, LYRM4, SSB, EMC2, HMGCL, NFS1, PRC1, AIMP2, HSPH1, GFUS, ST13, DGKQ, BLTP3A, RPL23, GTF2B, PGD, EIF4A1, RPL22, MVK, AUH, TCP1, RPS10, CHCHD3, RPS21, HSP90AB1, AMPD2, HPRT1, CBR1, HNRNPD, BASP1, CDK1, ACOT13, PSMC4, NME4, TPM3, EPHX2, RPS27, PYCR3, TOMM20, MTERF1, TUBA1C, ACOT9, LUC7L3, DYNC1I2, AURKA, TUBB4B, PRPF19, RTCB, COA5, PRORP, TSEN34, PFKFB2, NAA15, SLC25A5, NMT1, REEP3, VTA1, PEBP1, LDHA, TUBA1B, SLC16A1, PSMD2, PANK2, GOLGA2, RO60, NDUFA8, MTHFD1, HSD17B4, EFTUD2, DCXR, SLC25A6, PFKP, GCN1, PSMD11, ISOC1, GSR, NIPSNAP1, ACBD5, ACOX1, YWHAZ, DBI, EHHADH, MCCC2, DLD, HACD3, FAR1, OPA1, IPO5, RPS5, MND1, MTHFS, ACAD9, ERI1, CHEK1, MOCS1, MTHFD2, DECR2, DDX1, BPHL, GATD3, TUBB2A, PKLR, EEF1A1, ATAT1, SGPL1, HS2ST1, ASMTL, NDUFAB1, STK26, C1QBP, PLRG1, TFAM, LTV1, PKM, RPS13, CHUK, HSD17B8, GAPDH, MAPK1, CKMT1A, RPS19, CCT5, SMC2, PDCD10, CCNB2, ELAC2, HSPD1, HTATIP2, TRMU, ECHDC1, RPS15A, REEP2, TSLIG3A, PKN2, AASDHPPT, TUBB, ACBD7, SDR39U1, UQCC2, CCT8, NSUN2, NT5DC2, FASN, AIFM1, ABCD3, DGKA, IKBKB, PFKFB3, AK2, POLD1, TSLIG3B, NAMPT, NTPCR, SMC4, TUBB2B, HSPA9, GTPBP8, RPL22L1, ISOC2, CBR4, PRKAG1, GSK3A, POP7, PRIM1, PHGDH, VWA8, NUDT4, KAT8, ACAA1, MORF4L2, CCT3, SUCLG1, TCEAL4, CCT7, GNPNAT1, NIPSNAP2, NAA50, PRPS1, TRMT10C, REEP4, ATP5PO, HMMR, ENTPD5, RPS3, WDR11, MYBBP1A, UQCC1, CSNK1E, RPS17, ECH1, CSNK1A1, PANK3, RPSA, TUFM, PRPF6, GSTK1, SHMT2, HSD17B10, ATP5F1C, PSMD1, SULT1A1, HAGH, HSPA1B, RTCA, GLUD1, GYG1, DHFR, SF3B6, ATP2A2, VDAC2, NME2, TRMT2A, RBM14, METTL15, HADHB, TSEN15, NADK2, SLC25A10, LRPPRC, NAA10, ECI1, KIF4A, CCT4, LACTB2, RAD54B, CAD, DECR1, MRPS23, NAA30, MRPL39, STK24, STK25, LARS1, RFC3, AGK, DHRS4, AK1, YWHAB, GRAMD1A, EIF4A3, ATP1A1, ABCF2, RRM1, ATP5F1B, SLC25A11, RPL11, SLC25A3, PSMC2, ATP5F1A, KAT2A, PGAM1, SLC25A1, TMEM33, ACBD6, IMPDH2, NAT14, CCNB1, ATAD3B, IDH1, ECHS1, PPP2CB, MDN1, CLYBL, INTS9, PECR, ERCC6, DTX2, HADHA, ADSL, TECR, CDC5L, CTU1, ZC3HAV1L, MITD1, HSPA8, C17orf75, LARS2, PDE12
